Paper: PMC8394077
Gene lists read by software from the paper's tables and supplementary files (Rummagene). Names were converted to human gene symbols, whatever the organism studied; row order is not kept.

Column: diagnostics-11-01346.nxml--Isoform
Caption: Class I, Class II, Class III, and Class IV, each containing specific HDAC isoforms (**Table 1**)  HDAC classificationHDAC1HDAC2HDAC3HDAC8HDAC4HDAC5HDAC7HDAC9HDAC6HDAC10HDAC11SIRT (1–7)
Genes (11): HDAC1 HDAC10 HDAC11 HDAC2 HDAC3 HDAC4 HDAC5 HDAC6 HDAC7 HDAC8 HDAC9
